Paper: PMC9842056
Source: Rummagene, which extracts columns of genes from supplementary tables. Genes are given as human symbols even where the study used another organism, and not in the table's order.

Column: BTM2-8-e10390-s001.docx-2-Primer_name
Caption: in the Matrigel culture exhibited higher viability compared with those cultured without Matrigel (Figure **S1**)  Appendix S1 Supporting information Figure S1. Viability characterization of 3D cultures with or without Matrigel at day 20. a, Bright‐field images showing protrusions from the placenta‐like tissue within the Matrigel. b, Flow cytometry analysis of dead cells in placenta‐like tissue cultured with (w) or without (w/o) Matrigel after 20 days of differentiation. The results showed that the 3D tissue grew well in the Matrigel. Figure S2. Optimized protocols to generate placenta‐like tissue in different culture conditions. Vascular‐like networks and cell components and proportions were examined by fluorescence immunostaining and flow cytometry analysis. ↑, increase; ↓, decrease; O, no significant change. VEGFA and TGF‐β inhibitor SB431542 were used to promote the generation of endothelial cells. The proportions of cell types in the 3D clusters were further analyzed after the addition of SB431542. 3D clusters with pericyte differentiation appeared to be inhibited by SB431542 from day 6 to 20. As these chemical factors may contribute to trophoblast differentiation and proliferation, we examined the derivation of cell lineages by individually changing the major components of the culture medium. The culture conditions were optimized to differentiate the 3D clusters by adjusting chemical factors in the condition (R‐spondin 1, HGF, bFGF, and EGF). The results showed that reduced/fewer chemical factors led to an increased number of pericytes and fewer CTBs and endothelial cells, revealing the critical role of chemical factors in adjusting the percentages of the different cell types in the 3D culture. Figure S3. Single‐cell transcriptome atlas of the 3D tissue formed from hiPSCs. a, Lineage trajectory of cell sub‐cluster by sample. b‐c, Lineage trajectory of cell sub‐cluster by pseudotime and cell state. d, Heatmap of branched expression of the top 50 DEGs at branch point 1, as indicated in panel d. Figure S4. Single‐cell expression altas of placenta‐like tissue at D9. a, UMAP plot showing 6507 cells from D9 tissue. Unsupervised clustering identified 11 clusters labeled by diverse colors. The 15 clusters were classified into six cell types based on the expression of cell‐specific markers. b‐g, Violin plot demonstrating different markers related to CTBs, vascular cells, pluripotent cells, EVTs, and proliferating cells. Figure S5. Single‐cell expression atlas of placenta‐like tissue at D24. a, UMAP plot demonstrating 9804 cells from D24 placenta‐like organoids. Unsupervised clustering identified 13 clusters marked by diverse colors. The 13 clusters were classified into five cell types based on the expression of cell‐specific markers. b‐f, Violin plots displaying the expression of specific genes among the different cell types in the placenta‐like tissue: proliferating cells, CTBs, STBs, EVTs, vascular cells, and STBs. Figure S6. Quality control and fi [...]
Genes (8): BMP2 CDX2 CGA CYP19A1 GAPDH KRT17 MSX2 TBX20
